Paper: PMC3125325
Gene lists read by software from the paper's tables and supplementary files (Rummagene). Names were converted to human gene symbols, whatever the organism studied; row order is not kept.

Column: 1750-1172-6-21.nxml--Gene
Caption: new variants and six variants that had previously been reported as pathogenic mutations (Table **5**)  Presumably neutral missense variantsMYO7AUSH1CCDH23PCDH15USH2AVLGR1WHRN
Genes (7): ADGRV1, CDH23, MYO7A, PCDH15, USH1C, USH2A, WHRN

Column: 1750-1172-6-21.nxml--Unnamed_0
Caption: new variants and six variants that had previously been reported as pathogenic mutations (Table **5**)  Presumably neutral missense variantsMYO7AUSH1CCDH23PCDH15USH2AVLGR1WHRN
Genes (9): ADGRV1, CDH23, CLRN1, MYO7A, PCDH15, USH1C, USH1G, USH2A, WHRN

Column: 1750-1172-6-21-S2.DOC-0-Unnamed_0
Caption: mutations, 34 missense mutations, and one isocoding variation. Thirty-nine (48%) of these mutations, i.e. **2**  Additional file 2Table S1. Presumably neutral, isocoding and intronic variants in USH genes  Click here for file
Genes (8): ADGRV1, CDH23, CLRN1, MYO7A, PCDH15, USH1C, USH2A, WHRN
